Paper: PMC4935646
Gene lists read by software from the paper's tables and supplementary files (Rummagene). Names were converted to human gene symbols, whatever the organism studied; row order is not kept.

Column: v1.xml-Table_1-Gene_Symbol
Genes (84): TBXAS1, FKBP5, RYR1, G6PD, EGFR, MAOA, APOA1, PEAR1, GRK5, AHR, CYP2B6, CRHR1, KCNH2, DRD2, CYP2C19, CES1, HTR1A, CYP2C9, ARID5B, HLA-DQB3, SLCO1B1, PTGS1, HMGCR, NPPB, CYP2R1, CYP3A4, SCN5A, UGT1A1, NAT2, VDR, HLA-B, SLC47A1, SLC15A2, COMT, CACNA1C, SLC6A4, LDLR, GRK4, NPR1, ABCC2, ACE, CACNA1S, SLC47A2, NR3C1, CYP3A5, DPYD, ZNF423, HTR2A, TCL1A, HSD11B2, NR3C2, SLC6A3, SLCO1A2, DRD1, UGT1A4, SLCO1B3, SLC22A6, CYP1A2, POR, GLCCI1, SLC22A3, CYP2D6, DBH, ABCG1, SLC22A1, ALOX5, CACNB2, CYP2A6, ESR1, ABCB1, ABCB11, NTRK2, PTGIS, VKORC1, TPMT, SLC22A2, RYR2, ABCA1, ADRB1, BDNF, SLCO2B1, ADRB2, ABCG2, CES2
